Paper: PMC11093365
Source: Rummagene, which extracts columns of genes from supplementary tables. Genes are given as human symbols even where the study used another organism, and not in the table's order.

Column: pntd.0012126.s002.xlsx-unique_G1-Symbol
Genes (569): ABCE1, ABHD1, ABLIM3, ACCS, ACER2, ACO1, ACP2, ADAD2, ADAR, ADGRE5, AFF3, AGO4, AGTPBP1, AK7, AKAP10, AKAP5, AKIRIN1, AKR1E2, ALDH18A1, ALG6, ALPK1, AMPD2, ANK3, ANKRD29, ANO8, ANTKMT, AP3M2, APEX1, APLF, APLNR, APMAP, APOL3, APOM, ARL4C, ARLN, ARMC2, ARMC9, ARVCF, ASXL1, ATAD2, ATP10A, ATP2B1, B3GNT6, BAK1, BAP1, BBIP1, BBS2, BCAM, BLOC1S3, BMPR1A, BNIP3, BPI, BRIP1, BRWD3, BST2, BTN2A1, BUB1B, C11orf91, C19orf73, C1QB, C1orf87, C2CD4C, C9, CA5B, CACNA1I, CAMSAP2, CAPN7, CASP2, CASP8, CASP8AP2, CBFB, CBX1, CCDC15, CCDC169, CCL26, CCN2, CCND2, CCNJ, CCNL1, CCR1, CCR5, CCS, CD109, CD180, CD209, CD274, CD8B, CD93, CD99L2, CDC50B, CDH15, CDH17, CDKL3, CDKN3, CENPI, CEP192, CEP55, CEP89, CHD4, CHEK1, CIART, CIDEB, CIRBP, CKS2, CLASP1, CLEC2L, CLIC2, CLSPN, CMKLR1, CNOT10, COL27A1, COL9A1, CPA6, CPAP, CPLANE1, CPVL, CRB1, CRYBG2, CST8, CTDSPL, CTRC, CTSH, CTSZ, CTU1, CTXN1, CUL7, CXCL12, CXCR5, CYP1B1, CYP4V2, DBF4, DCAF4L1, DCUN1D4, DHFR, DHTKD1, DHX16, DIPK1C, DMXL2, DNAJB5, DRC3, DRC5, DRC9, DRD2, DTWD1, DUT, ECEL1, ECHDC2, EMC6, EMP1, EPAS1, EPHX3, EPS8, ERCC6L2, ESCO2, ETFBKMT, ETV2, EXOC4, EXTL2, EZH2, EZR, FAAP20, FAM111A, FBXL22, FBXO32, FCN1, FGFR3, FKBP9, FKTN, FLACC1, FLVCR1, FOSL1, FOXM1, FRMD4A, FUS, FXYD1, GABRR2, GADD45B, GANAB, GAS2L3, GATA2, GBP2, GBP4, GCDH, GCNT4, GDF15, GDF7, GLDN, GMPR2, GNB4, GOLGA8J, GOPC, GP6, GPHN, GPHRA, GPR19, GPR75, GSTM3, GTSE1, H1-4, H2AC20, H2AX, H2BC18, H4C4, HACE1, HBB, HDHD2, HENMT1, HEXA, HEY1, HILPDA, HK3, HLA-DRB5, HMMR, HNRNPDL, HOXA3, HSD17B2, HSDL2, HSPA13, HTR1A, HTRA4, ICA1L, ID2, IER3, IFNAR1, IFNL4, IFRD1, IFT122, IFT80, IKBKB, IL10RA, IL4R, INSIG2, INTU, ITGA2B, ITGB3BP, JAK3, JAKMIP1, JAM2, KCNAB3, KCNB1, KCNE3, KCNG2, KIAA0586, KIAA1143, KIF15, KIF18A, KIF18B, KIF21A, KIFAP3, KISS1R, KITLG, KLHL18, KLHL36, KLK5, KLRG1, KNTC1, KRT27, KRTAP10-3, KRTAP4-11, LAIR1, LAS1L, LAX1, LEFTY2, LIM2, LMO2, LPIN2, LRP6, LRRC34, LSG1, LTBP3, LTV1, LY6H, MAGED1, MAMDC4, MAN1B1, MAN2B2, MANEA, MAP6D1, MARCHF1, MARCHF6, MARCO, MARVELD1, MASTL, MBTD1, MC2R, MEGF10, MEI1, MEP1A, MGAT1, MGRN1, MINDY2, MIXL1, MMP1, MMP19, MMS19, MND1, MNDA, MON2, MOS, MOSPD1, MPEG1, MPI, MPP2, MRC1, MRPS12, MSRB2, MTA3, MTIF2, MTMR3, MYOF, NAIP, NANOS1, NAPEPLD, NAT10, NBPF10, NBPF9, NCAPG, NCF2, NDC80, NDUFAF7, NEFM, NEK8, NEK9, NHEJ1, NHLRC3, NICOL1, NIPA2, NKX1-2, NLRP3, NME7, NOP14, NPHP3, NR1D1, NRM, NT5DC3, NTN3, NUAK1, NXNL2, ODAD2, OGT, OLFML2B, OLIG2, OLR1, OR2M7, OR3A3, OR4F5, OR7A17, OR7G3, OSCP1, OSGEPL1, OSGIN1, OSGIN2, OXSR1, PACSIN1, PCBD1, PCDHB3, PDCD1LG2, PDE5A, PDIA3, PDIA4, PDIA6, PDIK1L, PDK4, PEAK3, PF4V1, PGBDF, PGRMC2, PHF10, PHLDA1, PIAS3, PITX3, PJA2, PKM, PLEKHG6, PLEKHO2, PLIN2, POLD3, PPA1, PPBP, PPFIA4, PPIC, PPP1R21, PPP2R2B, PPP4R3A, PROK2, PRPSAP2, PRR11, PSMB9, PTAFR, PTCD3, PTGDS, PTGER1, PTK2B, PTPA, PTTG1, PXMP4, RACGAP1, RAI14, RASSF2, RET, RFXAP, RGL1, RGS1, RHBDL3, RHOT1, RMND1, RNASE2, RNASET2, RNF19A, RNF20, RNF213, RRAS2, RTTN, S100A13, S100B, S100PBP, S1PR5, SACK1D, SACK1F, SAXO5, SBK2, SCIN, SCLT1, SCPEP1, SDC3, SEPTIN2, SERPINB1, SERPING1, SETDB2, SH2B3, SHISAL1, SIGLEC12, SKA2, SKIC8, SLAMF1, SLAMF6, SLC15A5, SLC22A11, SLC22A5, SLC23A2, SLC24A3, SLC25A36, SLC26A1, SLC26A4, SLC32A1, SLC33A1, SLC34A1, SLC35G1, SLC38A1, SLC47A1, SLC7A7, SLCO2B1, SLCO4C1, SLFN11, SMARCD1, SMC1A, SMC2, SMC3, SMC4, SMC6, SNAPC1, SNCA, SNX33, SORBS1, SPAG5, SPATA6, SPINK1, SPTLC2, SSRP1, STAP1, STARD8, STK4, STXBP6, SULT1C2, SUV39H1, SYT9, TACSTD2, TAFA4, TAGLN2, TAS2R41, TBC1D32, TBX19, TCF19, TCF4, TDRD9, TENT5A, TERT, TFAP2D, TFDP2, TGM1, THAP1, THEM4, TIAM1, TIGD5, TIMELESS, TIPARP, TLR8, TM4SF1, TMEM158, TMEM176A, TMEM176B, TMEM220, TMEM234, TMEM237, TMEM37, TNFRSF10D, TNFRSF9, TNFSF13B, TNIP1, TNNC1, TPD52L1, TRAF1, TRAFD1, TREM1, TRIP13, TRMT5, TSPAN1, TSPYL2, TTBK2, TTC39B, TTC7B, TTC9B, TTK, TUSC1, TUSC3, TYMS, UBE2T, UCMA, UGDH, UIMC1, USE1, USP1, USP48, UTP20, VEZT, VPS37C, VPS45, VSIG4, VWA1, WDR59, WDR76, WDR82, WNT11, XRCC2, XRN1, ZCCHC10, ZCCHC2, ZDHHC2, ZER1, ZIK1, ZKSCAN1, ZMYM2, ZNF141, ZNF184, ZNF211, ZNF224, ZNF25, ZNF266, ZNF347, ZNF366, ZNF480, ZNF567, ZNF628, ZNF653, ZNF737, ZNF841, ZSWIM5, ZUP1, ZZEF1

Column: pntd.0012126.s002.xlsx-unique_G2-Symbol
Genes (362): AARS1, ABHD15, ABL1, ACACB, ACAD10, ACAD11, ACOT13, ADD1, AFG1L, AGA, ALDOA, ALG14, ALOX5AP, ALPK3, ANGEL1, ANKZF1, AOX1, APOBEC3F, AREG, ARG1, ARHGEF1, ARHGEF18, ARMC10, ARNT, ARPP21, ARSI, ATF3, ATG101, ATP9A, ATR, B4GALNT3, BAG6, BAZ1A, BAZ2A, BCAT1, BCL6, BLOC1S2, BLVRA, BMAL2, BNIP3L, BOLA3, C1S, C2orf42, C2orf69, C2orf81, C6orf52, CAMK2G, CAMKK2, CAST, CATSPER2, CCDC191, CCL28, CCL7, CCNY, CD163L1, CD1C, CD207, CD3E, CD96, CDC25B, CDC45, CDCA7L, CFL2, CHD9, CHMP5, CHP1, CNPPD1, COMMD4, COPS7B, COTL1, CPSF2, CRTAP, CRYAB, CST3, CTDSP1, CTLA4, CTSA, CYP19A1, CYSLTR1, CYTH1, DERA, DFFB, DHCR24, DIRAS3, DLGAP4, DLST, DMRT1, DNAJA1, DPH3, DPM1, DTNB, EID2, EIF3F, ELAVL4, EMX1, EPHB2, EPN3, ERCC4, ERMAP, ESYT1, EVL, FAABTP, FAHD2A, FAM168B, FAM78A, FANCE, FASTKD2, FBXO33, FBXO5, FCHSD1, FGF11, FNBP4, FOSL2, FOXJ2, FPR2, FYTTD1, GAB3, GBE1, GDI1, GGH, GPAT2, GPR132, GPR3, GRN, GTF3C6, GUSB, H6PD, HDHD5, HDIP1, HERPUD1, HK1, HMG20B, HYPK, IDE, IDNK, IFI35, IGF2BP2, IGFBP7, IKBKE, IL32, INPPL1, INSM2, INTS3, IPO8, JCHAIN, KANSL1L, KCNMA1, KDM5B, KIAA0319L, KIF3B, KLF5, KLHL31, KMO, KRT31, LAMA3, LENG8, LHFPL5, LPCAT1, LPGAT1, LRBA, LRCH1, LRR1, LSM1, LSM10, LY96, LYPD4, MAF, MAP2K5, MAP3K12, MAPK15, MAPK3, MAPRE3, MAU2, MCC, MCTP2, MED20, MERTK, METTL8, MGAT4A, MLXIP, MOB3A, MRPL24, MRPL52, MS4A6E, MSI1, MTMR4, MYO1G, NCK2, NDUFA9, NDUFAF1, NOL9, NOP58, NPIPB13, NPIPB3, NPTX2, OR2S2, OR52N4, OR56B1, ORMDL2, PAM, PAPSS1, PDCD5, PEA15, PHKA2, PIGT, PIK3R6, PKIA, PLD1, PLD3, PLGRKT, PNO1, PPP1R3B, PPP2R1B, PPP3CA, PRDM1, PRKAB2, PRKCB, PRKCSH, PRLR, PRPS1L1, PSMA3, PSMA5, PSMA6, PSMB5, PSMC2, PSMC3, PSMD1, PTGER3, PTGER4, PTGR1, PTPRO, PXYLP1, RAB11B, RAB1B, RAB2B, RAB3D, RAP1GAP, RAP1GAP2, RARA, RBPJ, RCAN2, RCHY1, RCOR1, REEP5, RGS12, RGS16, RGS9, RIN3, RNF125, RNF141, ROMO1, RPP38, RRP15, SARNP, SASS6, SCG5, SDHAF3, SEPTIN10, SEPTIN4, SERPINB2, SERPINI1, SETD9, SFXN3, SH3BGRL2, SH3BP2, SHB, SHCBP1, SHISA5, SHOX2, SLA, SLC15A2, SLC16A11, SLC16A7, SLC25A6, SLC35E1, SLC36A4, SLC37A3, SLC44A2, SLC9A9, SMAD6, SMPDL3A, SMYD4, SMYD5, SNRNP200, SOWAHC, SPATS2L, SPCS3, SPINK6, SPINT2, SPRYD7, SPTBN1, SRP19, SRRD, SRRM2, SSB, STEAP1, STK39, STON2, STYXL1, SWI5, TAF15, TASL, TBC1D31, TCP11L2, TDRD3, TEKT2, TFAP2E, TGFBR3, TIMM21, TIMP1, TIPIN, TM2D2, TMEM147, TMEM255A, TMEM26, TMEM63B, TNFAIP6, TNFSF13, TNKS, TOR1B, TOX, TRIM54, TRNAU1AP, TSC22D3, TSGA10, TXNRD3, UBE2V2, UQCC2, UQCC4, UQCC5, USP2, USP30, USP31, UTP11, UTP15, VEGFA, VIM, VSTM1, WBP2, WDR37, WFDC12, WNT5A, XKR7, XPO6, YIPF3, YPEL1, ZBED11, ZBTB4, ZDHHC7, ZFP36L1, ZHX2, ZMAT1, ZMYND12, ZMYND8, ZNF132, ZNF248, ZNF419, ZNF440, ZNF470, ZNF589, ZNF684, ZPLD1

Column: pntd.0012126.s002.xlsx-unique_G3-Symbol
Genes (99): ABLIM1, ADAR, AFF3, AKAP6, ALG6, ALMS1, ANGEL2, ANK3, ATL3, BAP1, BRIP1, C1QA, C1QB, C3AR1, CACNB4, CASP8AP2, CCL8, CD163, CD274, CD38, CDK1, CGAS, CLEC4A, CMKLR1, COMMD8, COQ2, CPVL, CR1, CTDSPL, DCLRE1C, DHX58, DNAJC28, DOCK9, DTX3L, EAF2, EPSTI1, ESPL1, FBXO32, FOXM1, GDF15, HAVCR1, HEY1, IFIH1, IRF9, JUN, KIF20A, KIFAP3, KLK1, LAP3, LGALS2, LYPD5, MBOAT1, MNDA, MPEG1, MYO6, NT5C3A, OLIG2, PAEP, PI4K2B, PIWIL4, PLA2G4A, PPIH, PSMB9, PSMC5, PTPA, PUS7L, PVALB, RAB28, RACGAP1, RGL1, RNASE2, RRP7A, S1PR1, SAMSN1, SCIN, SCLT1, SEMA4F, SGMS2, SHFL, SLAMF1, SLCO4C1, SMARCD1, SMC6, SMG8, SPAST, SPTLC2, STAP1, STK3, TBCCD1, THAP10, TNFRSF10D, TNFSF13B, TPD52L1, TTC9, TTK, XRCC2, YPEL3, ZNF211, ZNF773

Column: pntd.0012126.s002.xlsx-common_G1_G2-Symbol
Genes (500): ABCB5, ABCC3, ABCD4, ABCG2, ABR, ACE, ACSF2, ACSM3, ADA2, ADAMTS16, ADGRE3, ADSS1, AK1, AK4, AK8, AKR1B1, AKT3, ALOX15B, ALOX5, AMPD3, ANKRD37, ANLN, ANO5, AOAH, AP2B1, APBA3, APBB1, APBB2, ARAP1, ARHGAP11B, ARHGAP19, ARHGAP30, ARRB2, ARRDC4, ARSG, ASPM, ATAD5, ATF6B, ATP10D, ATP2B4, AURKB, BANP, BBOF1, BCAR1, BCKDHA, BCL11A, BCL2L11, BGN, BTLA, BTN3A2, BUB1, C12orf75, C1QA, C1QC, C1orf21, C3orf18, C4orf46, C5orf22, CA12, CACNB1, CALCOCO1, CCDC93, CCL18, CCL20, CCNA2, CCNB1, CCNB2, CCND1, CCNE2, CCNF, CCNG2, CCR4, CD14, CD2, CD200, CD300A, CD36, CD37, CD3G, CD4, CD74, CDA, CDC42EP1, CDCA2, CDCA5, CDCA8, CDH23, CDK1, CDK5RAP2, CDKN1B, CENPE, CENPF, CENPK, CEP57, CHD3, CHPF, CIBAR1, CIITA, CLIP4, CLMN, CLSTN1, CNKSR3, CNTRL, COG4, COL6A1, COLEC12, CP, CPEB4, CR1, CR1L, CRB2, CREB5, CSF3R, CSRP2, CT45A10, CTSC, CUX1, CXCR6, CYBC1, CYBRD1, CYSLTR2, CYTH4, DBN1, DCANP1, DCSTAMP, DDX42, DENND11, DENND3, DEPDC1, DHRS13, DHRS9, DIPK2A, DLGAP5, DNAAF9, DNAJC3, DNM3, DOCK10, DPYSL2, DTL, DUSP1, DUSP16, DYNLT2B, DYSF, E2F8, ECT2, EGLN1, EGLN3, EIF2S3, EIF3L, EIF4B, EIF4E, EIF4EBP1, EMD, ENGASE, ENOSF1, ERO1A, ETNK2, F3, F8, FABP4, FAM111B, FAM20C, FAM234A, FANCD2, FAXDC2, FBL, FCGR2A, FCGR2B, FCGR2C, FCGR3A, FCGR3B, FGR, FILIP1L, FLNA, FREM3, FSCN1, FTHL17, FUT6, GAB1, GAD1, GADD45A, GANC, GATM, GCLM, GEMIN8, GIPC3, GJA5, GJB2, GJB6, GK, GLRX, GLRX2, GLRX3, GLT8D1, GNLY, GOLGA8N, GOLGA8O, GOLPH3L, GPATCH4, GPCPD1, GPR155, GPR34, GRAMD1B, GRIPAP1, GSDME, GSX1, GYS1, GZMA, H1-2, H1-5, H2AC11, H2AC14, H2AC21, H2AC8, H2BC10, H2BC13, H2BC14, H2BC6, H2BC7, H2BC9, H3C11, H3C2, H3C7, H4C3, H4C5, HACD4, HIGD1A, HJURP, HK2, HLA-DPA1, HLA-DPB1, HLA-DQA1, HLA-DQA2, HLA-DQB1, HLA-DRA, HLA-DRB1, HLA-E, HLTF, HMGB2, HMGN5, HNRNPA0, HNRNPUL1, HSD11B1, HTRA1, ICOS, ID3, IDI1, IFT172, IKZF2, IL12RB2, IL16, IL18BP, IL1B, IL1R2, IL2RA, INHBA, INPP5B, INTS6L, ITGA3, ITGA5, ITGAM, ITGB2, IVNS1ABP, JAML, KCNE1, KCNJ1, KCNJ5, KCNK15, KDM3A, KIF11, KIF14, KIF20A, KIF2A, KLHDC3, KLRB1, KYNU, LACTB2, LCE6A, LDHA, LGALS2, LHX3, LIMD1, LIN7A, LIX1L, LMO4, LPAR2, LRP1, LRRC25, LZIC, LZTFL1, MAN2B1, MBOAT1, MBOAT2, MCOLN3, MCUB, MDM2, MDM4, MED15, MEIKIN, MICAL1, MIF, MINK1, MIS18A, MKI67, MLLT11, MLLT3, MME, MNMIP1, MNS1, MOGS, MRPL48, MRPS27, MS4A6A, MXI1, MYOD1, NAPB, NCAPD2, NDRG1, NDUFAF4, NEIL3, NFKBIA, NIBAN2, NMB, NOA1, NQO1, NUDT5, NUF2, NUPR1, NUSAP1, OCIAD2, OGFRL1, OR5B21, ORM1, OSBP2, OTUD5, OTULINL, OXER1, P2RX7, P4HA1, P4HB, PADI2, PCMTD2, PDE2A, PDK1, PDPN, PFKFB3, PFKL, PFKP, PGA5, PGAM4, PGK1, PGM1, PHF21A, PHLPP1, PHPT1, PHYKPL, PI4KA, PIK3AP1, PIM1, PIM2, PIR, PKD2, PLA2G7, PLK1, PLK4, PLXNC1, PLXND1, PMAIP1, PMP22, PMS2, POLE4, PPARG, PPME1, PRAM1, PRC1, PREX1, PRNP, PSME4, PYHIN1, QSOX1, RAB33A, RARRES1, RASGRP1, RBL1, RDH8, REEP4, RFLNB, RFNG, RGL2, RIC1, RIT1, RMND5A, RNF128, RNF145, RNF187, RNF225, RORA, RWDD2B, S100A16, S100A8, SCAMP1, SELENOP, SELPLG, SEMA3C, SH2D1A, SH3BP5, SKA1, SKAP1, SLC1A2, SLC20A1, SLC25A33, SLC28A3, SLC29A1, SLC2A1, SLC2A14, SLC2A3, SLC2A5, SLC35E2B, SLC37A2, SLC7A11, SLC7A5, SLCO4A1, SORL1, SP8, SPARC, SPATC1L, SPC25, SPIRE2, SPTAN1, SRC, SSBP2, ST14, STC1, STING1, STK10, STK17A, SULF2, SYK, SYPL1, TAF9B, TARP, TBC1D2, TBC1D22A, TCN2, TDO2, TFPI, TGIF2, THBS3, THEMIS, THRA, THRAP3, TIAM2, TIFA, TIFAB, TLCD1, TM6SF2, TMEM131L, TMEM45A, TMEM51, TMTC2, TNFRSF14, TNFSF12-TNFSF13, TNFSF15, TNS3, TOGARAM2, TOP2A, TP53BP1, TPI1, TPX2, TRAF3IP3, TRIM24, TRIM59, TRMT6, TRPV6, TSKU, TSPAN12, TTLL3, TUBGCP2, TXNDC17, UBE2C, UCHL1, UNG, VAC14, VAT1, VCAN, VNN1, VWA7, WDTC1, WNT6, YEATS2, YRDC, ZBTB14, ZC3H12C, ZNF217, ZNF287, ZNF304, ZNF385A, ZNF770, ZSWIM6, ZYX

Column: pntd.0012126.s002.xlsx-common_G2_G3-Symbol
Genes (59): AP4S1, BST2, CAMP, CCL2, CFB, CLEC4E, CMPK2, DDX60, DDX60L, EIF2AK2, FAIM2, FAM117B, GMPR, HERC5, HS3ST2, IFI27, IFI44, IFI44L, IFI6, IFIT1, IFIT2, IFIT3, IFIT5, IFITM1, IFITM2, IFITM3, ISG15, KLHL10, KRT19, LY6E, MX1, MX2, MYB, NDUFAF2, NISCH, NMI, NUP133, OAS1, OAS2, OAS3, OASL, PARP14, PARP9, PER3, PLSCR1, PLSCR2, PNPT1, RIGI, RSAD2, RTP4, SAMD9, SAMD9L, SERPINA1, SP110, STX17, TRIM22, TRIM34, USP18, ZC2HC1A

Column: pntd.0012126.s004.docx-0-Gene_ID
Genes (11): GAPDH, IFI6, IFIT1, IFIT2, IFIT3, IFITM3, ISG15, OAS1, OAS2, OAS3, OASL
